Paper: PMC2776674
Gene lists read by software from the paper's tables and supplementary files (Rummagene). Names were converted to human gene symbols, whatever the organism studied; row order is not kept.

Column: v1.xml-Table_2-Unnamed_9
Genes (12): ADRA2A, ADRB3, CDKN2A, CLK4, FEV, FZD1, HOXD13, MARCKSL1, MLKL, MLLT6, OLIG2, TACC3
